Source: Rummagene, which extracts columns of genes from supplementary tables. Genes are given as human symbols even where the study used another organism, and not in the table's order.

Genes (11): PTPRC, NT5E, CD34, TSG101, CD63, THY1, CD9, KRT14, GAPDH, TAGLN, KRT19
Column: 13036_2023_386_MOESM1_ESM.docx-0-Antibody
Caption: AnSCs were characterized through profiling of marker gene expression (CD34, CD45, CD73, CD90, CD**1**)  Additional file 1: Table S1. Antibodies. Table S2. Primers. Fig. S1. Effects of AnSC-exos on TGFβ1 expression in model rats. Relative mRNA levels of TGFβ1 on POD 14 and POD 28 via qRT-PCR. Mean ± SEM; *P < 0.05, **P < 0.01; n = 3

Paper: PMC10633995
